Source: Rummagene, which extracts columns of genes from supplementary tables. Genes are given as human symbols even where the study used another organism, and not in the table's order.

Genes (864): FSTL1 GULP1 TYROBP MUC16 SOD2 KLF4 NT5E INHBA SLC3A1 RAI2 CSTA CD52 KCNJ16 TRIM2 PLPP3 CLDN3 PMAIP1 PGGHG ARHGAP29 ARL4C KYNU FABP4 RGS2 PTGS1 MUC1 SCGB2A1 AKR1C2 CHST15 SGK1 DIRAS3 CA2 PLPP2 EFNB2 SLC26A2 GCNT3 WFDC2 F13A1 CDH11 CLDN16 NR2F1 OVGP1 SOSTDC1 CCL2 HLA-DPB1 PLAC8 UQCRH COL4A5 CRABP1 LMO3 CALD1 AKR1C1 TNNC1 ISG20 ANO1 CRISP3 CD69 TKTL1 TPX2 PRAME PTGS2 LAMP5 CSRP2 FLG S100A8 RUNX3 MAGEA11 NEDD9 MAGEA6 TMEM176B LXN IFIT1 SLC39A8 DUSP5 SLC15A2 UBB SPRY1 HOXA10 TUBB2A SLC44A4 THBS1 RGS4 DDX17 TOP2A IER3 PRKAR2B S100A7 ABAT RAB25 NQO1 FBN2 MEOX1 SCNN1A GREB1 TMPRSS3 KLK11 PCK1 ETV1 IFITM1 OLFM4 COL6A2 CA12 MX2 C3 SERPINE1 LRP4 CLDN1 KRT17 MATN2 FGF18 TGFBI GSTA1 GABRE PDGFRA C1QB DUSP4 TSPAN1 CENPA SRGN CILP EIF5A TGM2 SORL1 SLC2A3 COL3A1 PLCB4 COMP SLC39A4 CRYAB PAEP EYA2 LTF GSTM3 VTCN1 HTRA1 HPGD CXCL10 RBP1 CDKN2C FGF9 KLK6 EHF TAGLN SCG5 PTGER4 PLCB1 FBN1 GLDC OGN TMOD1 MUC5B AKR1C3 NCAM1 SLC4A4 TFAP2A C1R IL1R1 MLLT11 IDO1 MMP2 ITM2A C1QA PLEKHB1 ITGBL1 MDFIC HLA-DRA DACH1 VIM LOXL1 DAB2 RRAGD TDO2 PRKCA PRSS23 PXDN ADGRL2 TFF1 PCP4 SOX11 MFAP3L PIR CCL20 ADGRG2 BCL11A DCN NOX4 CLIC5 FOXL2 FLRT3 PLSCR4 CXCL12 SLC34A2 ATF3 NETO2 MPZL2 IGFBP3 KRT19 CD44 MAFF RBPMS PRSS8 STAT1 RNASE4 PNOC LRRC15 PDLIM4 HOXB7 NPTX2 CD55 SLC27A6 CHI3L1 KLK7 SFN LAMC2 FZD2 IGFBP2 ADGRG6 MFAP2 TNC PDE1A UPK3B HLA-DQB1 SPON1 EGFL6 PEG10 ALDH3B2 SOBP CDH3 PEG3 THSD4 MPPED2 S100A4 ALOX5AP COL6A1 TACSTD2 PCSK5 MMP1 CHRDL1 SOX17 BCHE NME5 DMD LAMB3 EPYC ALOX5 BUB1 TTK ANXA1 ESR1 PAX2 MICAL2 TMEM47 RASGRP1 LRRC17 TUBB2B EDNRA TSPAN12 CXCL14 SERPINA1 IFI6 DRC9 NREP IGF2BP2 LAMB1 MT1E ERAP2 BGN SLIT2 POSTN PCDH7 ALDH1A2 HTR3A TNFSF10 PKP2 DKK1 ASPN WNT5A LRIG1 IGFBP4 BNIP3 MAOB DPEP3 S100A1 SAMSN1 SNAI2 CCN2 PLOD2 COL14A1 TNFRSF11B TUSC3 GPC3 TPM2 PAX8 CHL1 LPL ISLR CPM ZNF423 IGF1R SCGB1D2 TWIST1 COLEC11 H2AC8 AMIGO2 CCL5 TMEM45A BAG2 IGF1 DUSP6 PMP22 FN1 COL5A1 THBS2 TIMP3 ID2 ST6GALNAC5 ACKR3 COLEC12 ALCAM PTPN13 PLBD1 COCH IFI16 CDKN3 MAGEA3 CPE COL8A2 LY75 ESRP1 IGFBP7 KLK10 ACTA2 ADAM12 DEFB1 KCTD12 TOX HNMT CYP4B1 CBS MT1G PHLDA1 STC1 HEY2 GPX3 NAP1L3 IGL PTPRC BASP1 KHDRBS3 GRIA2 MT1H SLC7A11 H2BC21 ICAM1 PLK2 S100A6 PLAU SERPINA5 C1S KRT4 CX3CR1 MAL CRABP2 APOE IFIH1 FXYD3 CXCL9 TSPAN8 PROM1 ACSL1 MEIS2 PTN XK FABP6 CHODL MX1 FMO2 ASPM SPOCK1 TMPRSS4 CCND2 TCF21 SPRY2 CADM1 ZBBX H2BC5 PLAT EPCAM DPP4 FAT1 HOXB2 ID1 S100A2 DSC2 NPR1 IFI27 PLAGL1 MET STXBP6 LYPD1 LOXL2 SERPINA3 OLFML3 G0S2 MECOM APOBEC3B RARRES2 CDC50B PELI2 GREM1 COL6A3 TFPI2 CLDN10 PLAAT4 ZFPM2 FKBP1B S100A14 THY1 ENC1 F3 CDKN1C RSAD2 MFAP5 CD74 GAD1 IGF2BP3 ITIH5 COL1A2 AREG CPVL FBLN1 VAV3 FGF13 COL9A3 AGR2 TGFB1I1 PLA2G4A OLFM1 VGLL1 RIGI GPRC5B LUM PBK PRELP AKR1B10 MSX1 COL9A2 FAP BIK LAPTM5 PDGFRL BEX4 NCALD SDC1 CCNE1 GBP2 CD24 HCLS1 PRUNE2 BMP7 CD163 RRM2 PDLIM3 ST6GALNAC2 CSGALNACT1 ALDH1A3 FOS BBOX1 EGR3 LDLR SFRP1 TOX3 DLC1 SQOR GPM6A NNMT ALDH1A1 CTSK GDF15 HSPA2 AKAP12 DNALI1 PI3 ALPP HOXD4 CCNA1 SEMA3C MAFB CAMK2N1 C6orf62 MMP7 MDK FHL1 BIRC3 NR4A2 NTS MMP11 NEFH UCHL1 PRSS21 RGCC HOXD1 SCEL ITGB2 NMU CXCL1 PPP2R2B ENO2 RGS1 SPOCK2 GPM6B TFAP2C KIF5C CP AADAC GSTT1 FLRT2 VLDLR COL15A1 MLPH IL13RA2 ITM2C VNN1 PRSS2 SCD CDKN2A CEACAM6 PLEKHS1 AEBP1 SLPI DKK3 MYRF LCN2 HLA-DPA1 KRT14 SERPINB2 CRIP1 MAN1A1 REEP1 LIMCH1 NRCAM FCGR2B KRT7 CD200 KLK5 SLC16A3 NEBL TXNIP CEACAM1 OXTR FST LAMP3 PPL GATA6 HEPH EMX2 TCIM LEFTY1 HPSE ECM2 SERPINE2 LOX SLC2A10 CST1 PALMD CLEC2B GSPT2 TRPS1 TMEM100 SLC1A1 BCAT1 ACTG2 IFI44L NIBAN1 CEP55 CELF2 CEP15 ANXA3 DUSP1 PODXL TPD52L1 JUN PRC1 EGR1 PSAT1 MEST GPRC5A HEY1 IL32 PSPH PDGFD ASS1 ANOS1 BEX1 KRT5 MMP9 PNMA2 GBP1 TNFAIP2 PDZRN3 CYP1B1 SCGB1D1 SYBU TFPI FOSB COL11A1 SOX9 PTX3 SFRP4 MT1M CDC20 IL15 ADM CAV1 SULT1C2 VCAM1 APOA1 IFI44 ATP1B1 SCGB2A2 HOXC6 H2AC6 H2BC12L STEAP1 ANPEP FOLR1 S100A9 OSR2 CCND1 ADAM28 L1CAM COL13A1 TP53 LYZ MYCN GGH ZEB1 ADAMDEC1 ISG15 DDIT4 POU2AF1 CAV2 ACSL5 MGLL GEM FERMT1 PROS1 ASRGL1 DNAJC12 C1orf116 FZD5 NDP SULF1 ANK2 CXCL6 MMP10 CXCL2 LGR5 RPL31 STAR GAS1 KIF1A RHOBTB3 FAM20B TPPP3 CXCL13 CLGN CASP1 QPCT MYL9 DOK5 COL10A1 MT1F TPBG CST6 TMEM158 HMGA2 TRIM22 DNAJC15 UPK1B MLF1 HOXD3 TRIM29 SMARCD3 GATM PLS3 AQP3 GPNMB CCN6 OAS1 JCHAIN ADAMTS5 TFF3 HOPX WIF1 HBB COL1A1 SRPX SST BAMBI GNAS CEMIP NDN NUAK1 LY96 PNMA8A EFS ERBB4 SPP1 ATP6V1B1 DEPTOR LHFPL6 F2RL1 SPINK1 MS4A4A COL4A1 NID2 MUC4 TMSB15A GPC4 LAMA4 ADIRF CLIC3 NLGN4X ZBED2 CDH6 TCEAL2 HOXA5 MYLK DPYD FZD7 LEPR HLA-DMA GUCY1B1 FGFR3 HSPA1A PSMB9 EFEMP1 HOXA9 BST2 PCOLCE KRT23 TLE4 CCL8 CXCR4 DST LAMA3 NRP1 CAPN6 PTH2R MYC TMC5 TNFAIP6 ID3 CXCL5 CYBRD1 TENM4 TNNT1 LEF1 CEACAM5 CFTR ZIC1 WT1 H1-2 ADAMTS1 HERC5 NLRP2 PDZD2 MT1X HLA-DQA1 FGFR2 AHNAK2 INHBB MALL KCTD14 GABRP SERPINB5 FZD10 MMP12 CD36 ABCA8 KRT6A LPAR3 HOXB6 CDH2 GJA1 NPAS2 WLS S100P ENPP2 IGFBP5 MEIS1 ID4 CCN1 TRIB2 VCAN SDC2 GALNT3 APOC1 CHN2 EPS8 C7 EVI2B TGFA CXCL11 PLIN2 DLK1 MGP ERBB3 NID1 FAM107A DLGAP5 CXCL8 CTSS MAGEA4 KLK8 NPR3 IL1R2 SATB1 ADH1B PDZK1IP1 FILIP1L CRISPLD2 FRZB TM4SF1 DNAI7 PERP PHLDA2 THEMIS2 NRN1 TMEFF1 MSLN EMP1 LGR4 NECTIN3 PAPSS2 CLU RTP4 NSG1 TSPYL5 CFI TSPAN7 SERPINF1 DPYSL3 BHLHE41 OAS2 GUCY1A1 FOXG1 MXRA5 CALB1 RARRES1 CFH CDH1 HLA-DRB4 PTGDS EGFR CD14 PTGIS ITGB4 SPARC MAP1B TAP1 COL5A2 DHRS2 CYP3A5
Column: emmm0005-0983-SD4.xls-Suppl_Table_2-Unnamed_1
Caption: adenocarcinoma as opposed to typical clinical setting derived from 16 independent studies (Supporting Information **Table 1**)

Genes (373): ADAMTSL3 CEPT1 POGLUT2 CCL3L1 ITGA5 TAB2 CMYA5 CD151 WDR75 COX10 GSTM3 INSC SPTLC1 ZNF773 ASPNAT SLC38A10 SLC9B2 CTSD MRAS DNMT3B WDR59 RAB1B SH3TC1 SNX31 REEP1 ZC3HC1 XPR1 GLRB PROZ MAD2L1 ACSM6 SEMA6B LEP STX17 APC2 CDK8 STMN3 BIK CALML4 GLP2R XRCC6 ST6GALNAC5 UTP3 RWDD3 MT3 NANS EGFR GRID1 EPN2 PIEZO2 SLITRK5 PALLD WASHC5 HRAS MYCT1 KRABD4 FAM153A PNPT1 LNX1 MAGEE1 HELB SLC18B1 MAP3K2 SHCBP1L ZFR GORASP2 ERVW-1 GPR176 COXFA4L2 RPL5 ERN1 SCGB1A1 TANGO2 GAL3ST2 LMNB1 THNSL1 ZNF106 CDSN OARD1 KCNS1 DAZL FETUB RHO GNPTG KCTD21 FBXO25 TAPBP PPP1R13L UBXN1 AQP12A KIZ OR4D9 CD160 WDR24 GAK B3GNT8 CREBZF DCTN1 SPON1 LY6K WFDC12 FRMD6 MAB21L1 CPED1 SMC5 WDR72 PTPN3 ATOH8 DRAXIN SPATA18 FOLR3 SLC8A3 NCAPD3 HTATSF1 PTPRG PYCR1 APOF KBTBD4 SMG5 CLDND1 EYS NKX3-1 NCAM1 RAC2 ZNF281 ZNF180 SYNPR CA8 FBXL16 TMCO1 SLC22A15 TACC1 RAB3IL1 HLA-DMA ATP6V0E1 OR2L3 MAD1L1 SPATA1 RFC3 C5orf34 LANCL1 MRC1 CDK10 WNT8B SRPRB ANO1 SLC37A2 ZYG11A H3C8 ZNF619 ZNF548 MAST2 PCDHB5 SCG5 CASC3 SHANK1 CENPL KLHL2 TAS2R7 NEK11 CAMKK1 CACYBP DEFB118 LMX1B HIPK2 WFDC2 ASZ1 NAA30 RAX FBXO16 CERS6 CD2BP2 DRC11 ZNF804A MYO1C WDR5 SAMSN1 PLOD3 ZNF875 S1PR5 OR56B1 AGPAT4 LRRC59 TTK RALGPS1 GLB1 NAB2 FTL NTRK2 TMEM123 MYO18A LY75 ZNF575 SEMG2 RGPD5 XDH CTTN H2AC13 EGR1 LHX4 ADRM1 FATE1 ABCC2 CALHM5 IRAK1BP1 AKAP8L SRSF2 IL37 FBLN1 MAP2K2 ECM2 NPSR1 VSX2 TLE1 NRCAM OR51T1 MYH10 LIX1L AP3B1 PAX6 CDKL3 TCL1A CHEK1 SLIT3 ZNF264 SEC13 ZNF33A FBXL3 GUCA1B SPEG RNF2 HCRTR1 ATF7IP RMND1 PLEKHA3 SDAD1 GPR63 MUC15 LZTS2 TENT2 PACC1 SEMA3D CABP7 ZIC2 OR1S2 CYP1A1 YTHDC2 H4C1 GLIPR1 EMILIN1 AK8 CYP1A2 PIPOX HEY2 SLC4A9 SCLY NIBAN2 C1orf105 SPINT1 TEAD1 LRRC15 RNF34 ZNF800 PRKAG2 KISS1 FHIP2A TAS2R60 SFSWAP MRPS23 LRRC36 CARS1 PDE4D PCDHGA2 TRPC5 ZNF577 PGAM2 IMMP2L OTOGL KRT72 ALKBH5 KICS2 LRP5 CBLL1 CXCR6 CSPP1 CRLF3 PIR TEX30 NFIL3 NPY LIN7A SIM2 ZNF827 NFAT5 PRR16 SAMD9 VPS13B IFT46 TCERG1L RFXANK BLOC1S1 PHC1 DGKB ATF5 CFHR4 LGR6 CBX5 CFAP206 YEATS2 CHRM4 TMEM128 PTGDS MRGPRF MS4A14 VWA1 TRIP10 DTX2 HEXIM1 DLAT NIP7 RAB25 SGO2 KLHL17 TBC1D31 UFSP2 USE1 KCNG1 GRM7 DIDO1 CA4 CLN6 TOMM40 PLB1 H2AJ QRICH1 SARNP COMMD8 LIPA SEMA3G KBTBD6 DCUN1D1 MARK2 PLEKHO2 C1orf35 CHPT1 PYGB COX5A HEBP2 LGI2 TMEM38A LDHAL6B TSPAN7 VPS41 LENG1 TMSB15A AIMP2 LRRFIP2 CLEC3B CASP10 BTNL2 RFX3 SLC15A1 PRAMEF7 SLC7A5 ITIH5 SMYD5 MESD NDUFS8 RBM14 DGKH IFNA1 SLITRK6 TBC1D20
Column: emmm0005-0983-SD4.xls-Suppl_Table_12-Unnamed_1
Caption: adenocarcinoma as opposed to typical clinical setting derived from 16 independent studies (Supporting Information **Table 1**)

Genes (5): BLOC1S1 NAT10 LRRC59 TUBGCP4 GTF3C1
Column: emmm0005-0983-SD4.xls-Suppl_Table_14-Unnamed_2
Caption: adenocarcinoma as opposed to typical clinical setting derived from 16 independent studies (Supporting Information **Table 1**)

Paper: PMC3721473
